Paper: PMC13753672 (part 39 of 61)
Source: Rummagene, which extracts columns of genes from supplementary tables. Genes are given as human symbols even where the study used another organism, and not in the table's order.

Column: PTR-40-6154-s001.xlsx-Sheet1-Unnamed_117
Genes (1886): CCDC47, HSPA4L, TTC33, UGCG, SERINC1, TEX9, CRBN, FDFT1, EIF2A, TXLNG, KLF9, MFSD2B, DIAPH3, ELMOD2, RBBP6, GOLGA4, C1GALT1, KIF16B, USP15, KANTR, YES1, RGS2, AGBL3, SPRY1, TM7SF2, OTUD6B, GRK4, RANBP6, CDC37L1, NEXN, MYEF2, DCP2, CCDC88A, PDGFRA, RAD50, LIG4, DNAJC13, MPEG1, GPR75, ANKIB1, ONECUT2, LUC7L2, PCDH19, RNGTT, LRRIQ3, NHS, VPS54, RAB11FIP2, PNRC2, CSPP1, HSP90B1, AKAP12, ZKSCAN3, CSDE1, H2BC6, SPATS1, FAM169A, ZFP14, ANKRD44, SPP1, CCDC148, RNF170, TRIP11, MIMS1, UBR1, EXOC5, TOPORS, MUC2, TMEM44, PRP4K, PPP1R3C, SNX13, H1-2, AHR, APPL1, NSD1, YTHDF3, RIGI, RAB39B, PLS3, PIK3R3, MFAP3L, CPEB2, MPHOSPH8, USP16, PPL, TMX1, PURB, LNPK, HERC3, ULBP1, CWC27, TCP11X2, AGER, PCDHGA2, FAM8A1, TAF1D, PIK3CA, RBM4B, NRIP2, PPWD1, ZKSCAN8, YY2, CMPK2, PRPF40A, ACSS2, EFCAB8, MEGF9, OMD, MIA3, CALCRL, UBE3A, LZTFL1, ADGRG6, ADHFE1, CCDC186, PSD3, MASTL, SEMA6D, SNX32, SRSF10, NSDHL, SORCS1, SESN3, PTPN12, ZC3H12C, MMAB, OSGEPL1, ECT2, AIF1, ZRANB2, SH3BGRL, SP4, CEP57, PRKX, LACTB2, PRPS2, RNF13, ZC3H6, CFAP210, VPS50, MBNL1, TMEM68, RNF213, SERPINB9, STX16, TLCD3B, NHSL2, SLC39A10, DOCK7, EFR3A, CACNB2, MOSMO, ERCC6L2, DRAM2, AFF4, REXO2, TAF13, NREP, JAG1, RGS8, GOLPH3L, KMT5B, TBX15, CEP55, PJA2, FAM111A, SOS2, EHBP1, AHNAK, KRR1, PDS5B, PPM1K, TGS1, MBNL2, ACER3, CARF, ARFGEF1, HERC1, STARD4, UBA3, SMC3, FUBP1, C1GALT1C1, RNF32, LCORL, TASOR, EPRS1, RBM39, SAP25, HECTD2, BNC2, POLA1, MEIS2, XPO4, STAG1, SLC35G2, CDC27, CLVS1, SOCS4, UBR5, NCOA7, BNIP3, LPP, MEF2A, CPD, SENP8, PCDHGB1, RBM7, TMC3, FAM133B, SGTB, CD247, PCNP, SCOC, QSER1, RPS6KB1, HYKK, FER, CREB1, RAPH1, ATAD5, CREBRF, SCFD1, GGT5, TBC1D19, CCSER2, PNPLA8, CHM, ACLY, ZNF318, ERICH3, TNFAIP6, CCDC122, SLC8A1, STMN4, RAB18, ULK2, ALG11, KPNA3, PRKCG, OVGP1, CBLN3, TTLL3, AMN1, DGKH, SFRP2, SLC26A2, SUZ12, MAP1B, ZMYND15, TNFRSF18, DEK, CERS4, EML5, UPK3B, NCALD, GPR68, UBXN2B, HAS1, NUFIP2, TMED5, ALMS1, PHKB, PAPPA2, SLC15A2, CLASP2, ATP1B2, DZANK1, MTCP1, NXF3, PRR36, AFAP1L2, TUT7, ZMYM4, SLC10A6, TOM1L1, MAPK8, MBTD1, FOXN2, CDKN1B, MT-ND4, INSIG1, POLK, MOSPD2, SLC25A32, TIA1, PHF6, ARHGAP29, FAM161A, BLZF1, BAZ2B, TTBK2, LANCL3, SP3, ZBTB16, CDHR1, NFAT5, GTF3C3, DCLK1, SEC24A, OTUD4, MIER1, ARHGAP42, ARHGAP12, PARPBP, SLK, PDE3B, CCAR1, SELENOT, GFRA1, MBD5, ZFHX4, PTEN, RRM2B, PNN, ARL5B, RPGR, GPHA2, DOCK11, PDE7A, FAT4, OAS2, ASAH2, VEGFD, BCLAF3, ZNF445, MASP2, GGNBP2, EFHC1, ACVR2A, TENT5A, H3C4, ADAM10, SMCHD1, BTBD7, OSR2, ZDHHC20, SYNC, IQANK1, SLC35A3, NR6A1, AGT, STAM, LIN9, KIF20B, CEP350, CAPN7, RO60, ISLR, H1-3, NAT2, PALS1, CCP110, CELF2, ALCAM, ZSCAN26, BPNT2, IKBIP, LYPLA1, ABHD18, HPS3, PLCXD2, LGALS4, TMEM132B, RUFY2, ZUP1, IRAG1, MORC3, MYNN, ARHGAP18, KIF5C, PPP6R3, ZBTB1, DPT, ZDHHC17, XIAP, MX2, NR2F6, SHOX2, INTS8, TCEA1, DZIP3, PRPF39, ARHGEF9, DDX60, POLR3G, ECHDC1, DYRK2, TNRC6A, COXFA4L2, GEN1, LSS, SLC30A4, TRIM24, FUNDC1, LARP4, GMFB, NOL8, SNX2, YME1L1, IMPACT, DEPDC1, COL5A2, RNF146, TAX1BP1, SLC16A4, CHMP4C, SECISBP2L, UNC13C, HSP90AA1, RB1, DNAJB5, LIMS1, PPP1R12A, MICU3, SAMD8, DENND10, ETFRF1, RGS5, CFAP251, DMTF1, CASP8AP2, CHAC1, KIF5B, FNDC1, PCDHGC4, CYP39A1, STYX, ATP11B, MTMR6, ARL15, CHD2, PTGFR, AIPL1, TMEM170B, KDM1B, MYSM1, ATM, GNAI3, RIC1, CAV2, DDX10, DNAJA1, COL11A1, PLEK, ZC3H11A, BCLAF1, PLEKHA4, RELCH, MIER3, STX17, CWF19L2, ARHGEF6, ATL2, FMR1, SENP7, ASH1L, CTTNBP2NL, TRIP4, SYNE1, GOLGB1, DNAJC21, RABEP1, ITGBL1, ITCH, PDLIM5, USP25, TRNT1, ARL13B, PMS1, PHF3, ARMCX3, IFIT3, SEC31B, UFL1, CERT1, DPY19L4, ADCY1, PTPN4, ZFP37, RNFT1, TCF12, PI15, PHF14, PDS5A, PCMTD1, MKLN1, SENP6, RSRC1, NAMPT, CENPC, RBMS3, IDI1, GPR137C, ABCB11, VCAM1, ISM1, PROX2, SREK1, SSB, SLC25A40, NPFF, NIPAL1, AMMECR1, CUL5, PIM2, NGLY1, TDRD3, VPS13B, PLEKHA1, TRAPPC2, CUL3, GABPA, PICALM, MTSS1, NCK1, ABCA9, TRMT13, TMF1, TLR1, LNPEP, NDRG1, CNOT2, NPC1L1, CFAP43, CDKL5, CEP192, H3C2, CEP83, EGR1, ZBTB38, POLR1F, MAP9, CREM, CPAP, IFIT1, BTAF1, VPS13C, EYA1, ENO2, CFP, PPIP5K2, MBIP, PUS10, IDH1, XPO1, KLHL24, MARCHF7, PID1, DSEL, SYT13, CHUK, LPAR6, SLTM, NKAPD1, HSPA12A, LRRK2, RP2, APOL6, SAMD5, PIPOX, RANBP2, PAPOLA, SEC16B, UBR3, YTHDC2, IFIT2, ZYG11B, VCPIP1, DENND4C, COPB1, NPR3, POLR3F, LRRC17, ALG10B, ATP2B1, ASXL2, ARID4B, GLCCI1, TJP1, NR3C1, SYNCRIP, NCKAP1, CRNKL1, STRN3, SCLT1, SCAI, GPC6, KLF7, SWT1, RC3H2, HYLS1, PPEF1, RPS6KA5, TMEM263, EDEM3, INTS6, PSIP1, BOD1L1, SACM1L, DHX36, RAB3IL1, TPPP3, AKAP6, PRAG1, KMT2E, FAM199X, ZKSCAN2, MET, CFAP53, ATAD2B, GATA3, PAPOLB, DMPK, RPGRIP1L, ECPAS, SDC2, HDGFL3, APC, CCL5, GNG3, HMGN5, SULT1A1, DHRS9, ORC3, S100A1, GNAL, CAPZA2, ZC3H12B, ANGPT1, S100A7A, CLK1, ADAMTS9, ZHX1, TSGA10, CIP2A, DHCR24, PPIG, ZBED6, ATP11C, MOB1B, TRAPPC8, SLC7A7, DNAL1, MYO6, LAMP2, INPP1, LCA5L, TIPARP, CCDC138, POSTN, TRIM69, FBXL3, TMEM87B, IZUMO4, ALDH6A1, TMEM255A, FPGT, GIGYF2, IFI44, PHF19, ETNK1, ARIH1, STEAP2, ESYT2, HAUS6, REV3L, CLU, GPCPD1, HLTF, SORBS2, CPXM1, BRCC3, TCF7L1, HERC6, PTAR1, DZIP1, SYNPO2, RNPC3, CEP135, EIF5B, SMC5, BTBD6, HIPK3, SCD5, JADE3, GHR, RASA1, ZNF148, BMPR1A, ABCB7, MANEA, TAB3, VPS35, SLC25A23, COL20A1, RAB5A, ZFP2, TBXA2R, FAM135A, TRIM43B, DGKI, RND3, EDN2, ATXN7, RAB30, LCA5, NAPB, RFX7, GK5, NAA30, CPED1, EFCAB7, CTDSPL2, TTK, FERMT2, REL, EBF3, PREX2, KTN1, SELENBP1, ZZZ3, MLH3, WRN, MAPT, MID2, SLC25A27, SAMTOR, HMGCR, PIGA, LPGAT1, LNX1, XRCC4, LRP6, WNT2B, SF3B1, FNDC3B, TENT2, CANX, RNF138, MSI2, MAP4K3, RAB40B, CPEB4, CDC14B, EIF2S2, RASA2, ZBTB18, NOTCH3, ABI3BP, SRPK2, FAR2, CERS6, TCF4, SPRR1A, MAP2, ZMAT1, CORO2B, ACSL3, KANSL1L, RAD17, TBC1D15, PPP4R3B, SQLE, RAB36, ODR4, ASPA, MSANTD4, SSH2, RTP4, CNTRL, PPP2R3A, TFAP2A, ARRDC3, GDPD3, XRN1, LPL, NR1D1, MT-ND2, SLC12A6, PBRM1, DDIAS, MSI1, ABHD17B, MVK, ARL14EP, ARHGAP27, SHPRH, KIF11, MOSPD1, MAGT1, MBTPS2, SPATA6, GPRASP1, GNG12, TLK2, SLF1, LARP4B, SCD, UVSSA, ACBD5, PELI1, PDP2, FNDC3A, CUL4B, TAF1, TTC14, PNISR, CD46, POLQ, NCAPG, PDE6G, GPSM3, EML6, RASGRF2, COPS2, COG5, DNM1L, NPM1, AGTPBP1, DHX58, FMOD, DTNA, CCDC18, TRPS1, TNNI3, OFD1, GBP3, ZFX, USP34, IP6K3, ZFR2, CHMP1B, RAPSN, NOX4, MATR3, SPIN4, DDO, TANK, POU2F1, PDE1C, SUSD1, ARL5A, TMEM236, MAGI3, RSBN1L, TET2, CD248, SERPING1, LCOR, CALML4, FKBP14, ADAM22, ATP7B, SLC35A5, ANKRD26, ACSL4, GXYLT1, ERAP1, ASCC3, CCDC191, NKTR, MERTK, AP4E1, CHORDC1, MLLT3, ANK2, ZBTB33, PGBD1, KMT2C, BBX, ZFP57, RIF1, F8, NHSL1, VPS37A, NAB1, SLC7A3, LATS1, SNX10, FST, HAS2, GFPT2, MPP7, MX1, ZFPM2, SOWAHC, RBM26, CMYA5, ZMYM2, ADAMTS1, TLR6, UTRN, SPAG1, UTP14C, HOMER1, IFT74, PCM1, SLMAP, PCDHGC5, CAVIN2, CSE1L, SEC62, TBC1D23, ANKRD12, ATP13A3, TBC1D8B, CTSO, TMEM168, FGF2, ACAP2, VEPH1, CEP295, NCOA2, DNM3, RFX3, ROCK1, AP1S2, KDM6A, EPB41L5, IFT81, LRRC39, BMAL1, USP47, COL5A3, CEPT1, NUDCD1, DIPK1A, SUCO, LRRCC1, KNL1, EEIG2, CEP162, KBTBD7, ZBTB6, PHIP, ARID4A, KDM5A, NPY1R, HECTD1, FAM227A, GLMN, PURA, GNAQ, EID3, CDC42BPA, H2BC9, TMEM184C, CASK, SYNJ2BP, TMOD3, KLHL15, CCDC17, BMPR2, NEGR1, ISG15, DRC8, NAALAD2, ELAVL2, INHBA, ATP7A, ZC3H15, TLE2, NEK1, GBP6, THAP2, WWP1, HOXD3, INO80D, GNPDA2, ORC4, ARSK, PARP14, GAS2L3, PIKFYVE, RC3H1, MDM4, MAP3K15, SLC18A2, RSAD2, KAT2B, CAAP1, TMEM123, TASOR2, METTL14, KAT6B, KLHL33, RGS11, SC5D, RASGRP3, BIRC6, B3GAT2, PPP1CB, STAT2, RBM27, SNX14, SEC63, DNAJC3, EBF1, THSD1, NCOR1, RBMS1, USF3, DYNLT3, TRIM23, PAK3, APOD, ITSN2, FNIP1, ARSJ, GLS, SCN7A, G2E3, VPS13A, CXXC4, WDR44, CCNG1, CELF3, BDNF, FXR1, AKAP11, LRRC27, CCDC15, DENND4A, ANKHD1, AZI2, DENND1B, S100G, FBLN5, SLC5A3, ANXA1, PTCH2, ADAMTS6, ERCC6, RSRC2, ETAA1, KIF18A, WDR47, DNAAF3, ATXN3, TTC3, PANK1, ZBTB20, SPON2, MYO9A, HAUS3, RMND5A, MTF2, MIS18BP1, SPTY2D1, FZD5, RNF2, PAPSS2, SLC25A46, SLX4IP, IREB2, AGO3, LGALSL, GRPR, ELL2, TBX6, ZBTB26, ARNT2, CHD1, THSD7A, CSNK1G3, ANKRD17, CCDC92B, AP5M1, CDADC1, H2BC8, ZNF431, TMEM120B, METTL4, AACS, TBL1XR1, LIN7C, SFMBT2, USP9X, EVI5, DNAJB9, HSD17B7, DCUN1D1, CLDN2, NFIB, PDCL, CLCN3, SKIL, WNK3, CD33, NCAM1, EMSY, NSRP1, PRPF38B, KRAS, YAE1, KLHL28, H2AC6, LRRC58, YPEL4, BMI1, RALGAPA1, IRF9, CNOT6L, DYNC2H1, IGIP, NAA15, LPCAT2, MKI67, GLP2R, PIWIL2, CDO1, RIPPLY1, CHD6, PRRG1, NXT2, DST, KPNA1, CCDC171, CHML, FAM193B, MTMR1, HOXD4, DSE, REP15, CNOT1, MAP4K5, NEMF, TINCR, SEC23A, FAM135B, GGT6, ABI2, XKRX, AOC2, SMOC2, OSMR, RBBP8, ZFYVE16, LPIN1, RBM6, PCDH18, CEP85L, RBM25, TRIM2, SLU7, PERM1, H3C15, ATF2, UBA6, DNAI7, SNRNP48, MED14, TAF9B, TM6SF1, EPC2, PIK3C2A, ZC2HC1A, GAS2, TPP2, ERBIN, MPHOSPH10, JMJD1C, PGGT1B, SETBP1, RAP2C, TMEM161B, SVEP1, ZSCAN30, FHL2, MACF1, MAF, RAB27B, PPARGC1A, KCNRG, MAN1A2, DPEP2, SPOPL, FMN1, TTC39B, MEX3C, ARMCX1, SERPINB8, ITGAV, SMARCA5, HGF, FCHO2, CCNC, NLRC5, ASAH1, TOP2B, SCYL2, DDX46, ROCK2, SNX16, DNAI4, KBTBD8, HECA, TCEA3, UBE2Q2, CCDC50, DNAJC28, BNIP3L, RAB8B, PRKG2, U2SURP, ZNF260, CXCL10, SPTBN1, TUG1, CFAP97, CCDC66, RPE, KLHDC8B, DDX3X, ARHGAP26, HOOK3, SKIC3, NFATC3, PCGF5, SLC4A4, SMC4, KIDINS220, WSB1, SMIM15, ZBTB10, CD2AP, GDPD2, CHD9, STX11, RSBN1, SPAG9, ITGA1, BLM, CDC50A, CLK4, UPRT, ARFIP1, VGLL3, CENPF, SPARCL1, GCC2, ERRFI1, TBX18, SP100, CALD1, MYBL1, CCDC169, SH3GLB1, LYSMD3, GBGT1, MPDZ, OGN, B2M, EMC2, STK17B, ZBTB41, PSME4, DBT, DNAJB4, EIF5, RUNX1T1, KLF6, GGPS1, FRK, PRUNE2, TGFBR1, PIBF1, ZFC3H1, CENPE, UGGT2, MTX3, PPP4R2, KPNA4, PLCB4, LRIF1, TMTC3, AKT3, PDZK1IP1, CNEP1R1, MTUS1, MMGT1, CDC73, ZKSCAN1, PTN, TRIP12, AFTPH, SBF2, BRWD1, PLAC1, DOCK4, RECK, DACT1, ARHGAP4, MINDY2, DCLRE1C, TNMD, VPS41, SCN2A, WFDC12, CDON, NR2F2, TCEAL8, P4HA1, PHC3, BRCA2, RNF141, GNG2, BNC1, SNAPC3, STXBP5, SIRT1, ALPK1, ODF2L, FLRT2, CAPN6, WAPL, MT-ND5, CEP70, TLK1, TMED7, ANKRD1, PEAK1, SLC24A5, BRAF, HMGCS1, SYNM, FXYD1, MIPOL1, TUT4, CDH11, VMA21, CASP12, MMP13, SEMA3C, CAST, ABCA1, TCN2, NUSAP1, ICE2, SLC4A7, RORA, RAP1A, FAR1, UBE2W, CAMSAP2, YTHDC1, ADAM9, H3C14, LYST, JAK2, MTERF2, MED13, OGT, TUBB2B, BIRC2, SEMA4G, RNASE4, SMARCA1, AP3S1, WAC, PLOD2, UPF3B, TLR7, PTBP2, MYCBP2, BRWD3, MAN2A1, MARCKS, DMXL1, TBC1D32, BUB1, CCDC62, NAE1, ATRX, CCDC112, NUDT12, GABRE, IKZF5, H1-5, ZCCHC7, RGS17, UBXN2A, STX1B, HNRNPH1, NFIA, ZMYM5, ADRA2A, MBLAC2, C1QTNF12, FDPS, ERO1A, HCCS, PANK3, SEPTIN2, RICTOR, OSBPL9, BBOF1, UBE2V2, IMPG2, SNAP23, ACOT11, STAG2, SUCLA2, NPAT, DIAPH2, PRSS53, HMMR, SPACA6, IRF7, MRGPRF, PUS3, PRRX1, PIGN, ADAMTS12, FZD4, GPR35, PCMTD2, NECTIN3, PPP3CA, MIB1, RASAL2, AP3M1, FYTTD1, EEA1, RABGAP1L, JAM2, ASPN, TLR3, MFAP4, ZEB1, CHPT1, LRP2BP, ADAMTS5, MIGA1, GALE, NEK7, HNRNPH2, SMIM10L1, LPAR4, LCAT, VAV3, GGT7, RNF207, ABCE1, C4B, TGFBR3L, BCL11B, IQCB1, PCYT2, ANG, UGT1A1, GPR88, CFAP69, ALKBH8, PNPT1, PYROXD1, ESCO2, PROKR1, KIF21B, KLHL7, NBEA, RLIM, WT1, IFT80, SELENOP, DAAM1, F3, EPM2AIP1, PNMA1, R3HCC1L, TRIM33, MTM1, GBP4, OXR1, SEPTIN10, ACTR2, ARID2, ATR, EIF5A2, PLSCR4, PHYHIPL, SPATA1, HDC, H1-4, KDM3A, SLFN5, ARID3B, CCN4, MGA, PARG, EIF3E, SPPL2A, CCDC25, LIFR, PAPPA, MPV17L, KDM4C, DDX50, PLAG1, ENPP3, CNOT6, YIPF6, PARP16, IGF2, PRSS27, RCOR3, RSF1, TNR, AKAP5, GPR173, GPR85, LIN28B, HELZ2, RNASEL, KLF12, UPF2, SIKE1, SYAP1, EFCAB3, OSR1, COL3A1, TNRC6B, DCN, ALG6, AP1S3, NRIP1, FAM114A1, PSD4, ZDHHC21, OAS3, PHF20L1, DNTTIP2, TMX3, REEP3, IRGM, SETX, TFPI, HACD4, ZMYM6, GREM1, ECEL1, TPR, CNTLN, LIPG, RBM41, DMXL2, RAPGEF6, IL1RAP, ARHGAP33, EPS15, FBXL22, FBXO11, FAM13C, ACADSB, PHTF2, ARHGAP20, CASD1, FBXW10, PPP4R3A, PRIMPOL, CCNL1, CAPS2, LIMS2, SCAPER, CKAP5, SSR3, SOCS2, VIRMA, UNC13B, USP45, MVD, PLAC8, OSBPL8, DHCR7, GAB3, ZC4H2, CLMP, KDM7A, USP53, TRPV1, AKAP9, KATNBL1, SREK1IP1, DNAJC1, ZNF292, PCDHB16, KRT15, AGPS, LOX, ADAMTS16, PRKAA1, USP18, LAG3, ADAM33, DNHD1, ARCN1, PAXBP1, HSPA13, PEG3, WNK1, MAP3K13, IKZF2, GULP1, GLT8D1, DQX1, PDP1, TAF9, GOPC, MEGF6, HIC1, TBC1D12, PGAP1, MEDAG, CP, ABCA4, CCPG1, COLEC12, XPR1, ARHGAP5, CEP170, MAP3K2, SLC25A36, GBP2, AMT, SYCP1, KRCC1, MTMR7, RESF1, RDX, CLOCK, CLCN6, OAZ3, ATAD1, AHCTF1, PDK1, PDCD4, ESF1, YOD1, ZEB2, MAML2, USP32, DCAF17, ABCA5, SMC2, NSUN3, CHIC1, PLEKHH2, F5, SETD2, SCAF11, ADAMTS15, ZCCHC18, PRKDC, KRIT1, FMNL2, HERC4, NRG1, CNGA2, PCDHA5, ECSCR, UGP2, FEM1C, ATL3, LRRC55, CEP290, CDKL2, CDC14A, H2BC4, RBBP9, CCDC39, THOC1, ANGPT4, MSMO1, PAPOLG, STAT1, SPHK1, TNKS, RHOBTB3, SMARCAD1, MIOS, NCOA1, ACBD3, IPO7, PWWP3B, RWDD3, SAXO2, TRPM7, TET1, SHOC2, ZBP1, USP24, INTS6L, SMG1, SNED1, RLF, CCDC82, SOS1, ASPM, UBN2, MALT1, EIF2AK2, GBP7, GTF2A1, IFT88, NEDD4, NBN, SPIB, SPAG6, N4BP2, GORAB, USP33, FLT3LG, ZFAND6, GPBP1, PDIK1L, SAMD9L, TRPV2, CD274, TMEM106B, TRIM17, NUCB2, DCHS2, RTL5, PDZD8, ESCO1, MECOM, GPR17, FAM76B, PRKD3, CPNE3, IL1RN, GABBR1, TFRC, KIZ, OXCT1, PLPP7, STXBP4, PDE4B, VCAN, CSGALNACT2, RYBP, FILIP1L, PHEX, HDX, FNBP1L, TMSB10, CNOT7, KIF3A, SBNO1, PIAS1, SNAI2, TOP1, ABCG4, PMVK, PIEZO2, GUF1, MYO5A, UBXN7, LRCH1, KCNN3, TOGARAM1, DDR2, SMC1A, BTBD8, HIF1A, CLN3, PKIA, CLEC2D, MSS51, NIPBL, TDRKH, ENPP2, GPR135, LMBRD2, N4BP2L2, DIPK2A, NCKAP5, COMP, SEPTIN7, ZBTB37, PARP9, LUC7L3, ZFR, USP1, CATSPERD, ANLN, TMEM95, CAV1, SANBR, TSC22D2, JADE1, THNSL1, MR1, AMOT, CWC22, QKI, RMI1, WDR72, MOB4, RB1CC1, AVL9, ELOVL6, SUSD2, CSF2RB, STK3, KLHL9, RPS6KA3, ZC3H7A, CCDC141, IL13RA1, SMIM40, IGF1, DCUN1D4, LRCH2, XK, ATXN7L1, SNAPC1, CNTD1, PRR14L, NTRK3, SMC6, AXDND1, RHO, IL18, PPIL4, CCL28, ARHGAP21, TAF4B, PDE1A, SACS, SERPINC1, PRR18, XAF1, SRRM2, PCF11, SLC30A7, WNT10B, HELLS, THOC2, CCNT2, TAB2, FKTN, HYCC2, CAPRIN2, BDP1, NRBP2, VEGFA, PTGER1, WASHC4, ZFP62, PUM2, ATXN1, DOP1A, ERI2, CEP112, SLC12A2, NBEAL1, EIF3A, PDCD10, ZBTB11, CACNA2D1, PKN2, STXBP3, CEP95, SRSF11, COL28A1, PTBP3, ECM2, JRKL, NEB, NEDD1, FBXO47, CYP11B1, PTK2B, AFAP1L1, FBXO30, CABYR, TNKS2, NAA16, PYROXD2, CAPNS2, TAOK1, STRN, RINL

Column: PTR-40-6154-s001.xlsx-Sheet1-Unnamed_118
Genes (1517): HMGA2, H2AC18, ZDHHC18, EEF1AKMT1, OAZ1, DCTN3, TIMELESS, TFAP4, LRRC73, KRT86, RPS29, CELSR1, CLPTM1L, C1QBP, ATP1A1, E2F2, OIT3, ETV4, TIMM10B, ARL2, SLC6A8, GTF2H5, ACY1, MRPL53, TOMM22, FKBP5, CC2D1B, PITHD1, P2RY2, PFDN6, WDR18, VNN1, H3C11, RPP40, ST6GALNAC4, FTH1, RCL1, SLC12A9, NDUFS6, STOML2, ATP6V0B, SMURF1, RAMP3, BRICD5, CHAF1A, MPV17L2, PPP1R35, MPI, ALPI, HAVCR2, TFPT, GNPTG, MED28, PAFAH2, CLTB, CLPB, HRH1, AIP, POLR1B, CLTA, FMC1, COA6, TTLL12, CD63, SMG5, DUSP12, NDUFB7, HMGCL, MICU1, DRG1, PITPNM1, CLCN7, MYO16, ELOVL4, MFGE8, PMM1, CRELD2, PARD6B, EEF1G, GET3, SOAT2, CIAPIN1, CHAF1B, GRTP1, TXNL4A, SERGEF, TXNRD3, SLC16A11, VPS37B, SMYD4, EXOSC4, SIVA1, CISD1, GALK1, HSPBAP1, NDUFAF6, TBL3, HMCN2, LRWD1, LSM7, HSPA1A, COASY, ATG101, PTGES, MRPL17, ARHGAP44, MYLK2, SHKBP1, QRSL1, PPARG, ANAPC7, MRPL41, AP2A1, PSMC2, OGDHL, IMMP2L, RHOD, DHRS3, VTCN1, MRPL38, NGEF, ABCC4, RPS6KA1, POLR2L, CXCR6, TUT1, SNRPD2, PPDPF, TMEM147, VPS25, PAM16, DHRS7B, DEDD2, CREB3L3, POLR2F, PIP4K2C, AK1, HEXB, RIOX1, LZTS1, NOP2, MEAK7, GPN2, MRPS6, MRM3, H2BC12, SHMT2, MECR, CEP131, CDH23, SDF2L1, POLR1C, S100A3, RPLP2, MED22, GCN1, VARS1, RAB34, TIMMDC1, DHX38, CTSB, ADH5, ACAD10, SLC20A2, TMEM158, TRAPPC2L, SLC15A3, SLC16A5, NOP10, NUBP1, SLC48A1, EIF5A, CLUH, DNA2, KRT17, LRP8, GPRC5A, GRWD1, IL4R, SGF29, GFM1, SAC3D1, CHID1, RITA1, DHPS, NDUFB9, MTX1, MSANTD3, HMCES, PPIL1, LAPTM4B, GSTA5, AMPD1, SMYD3, MRPL57, APBA3, NOS2, METTL26, CUEDC2, SLC8B1, SLC43A2, ACP7, CENPS, TMEM202, IL27RA, SORCS2, HAUS5, SEMA6B, ATP6V0A2, SUMF2, CCDC91, ANGPTL2, NUBP2, FCSK, PXMP2, ANKRD9, UQCC5, MTFR1L, CSRNP1, ARPC4, TDRP, NUDT6, DPM2, RPL7L1, GNL1, CRYBA4, NOC4L, GSS, PIK3R5, FAM220A, TAF10, GSTA3, IQCK, ABCC2, EPHX2, SDHD, TACO1, TK1, POLR1E, LIX1, CDCA7, GAA, NR1D1, PARL, BAG1, AQP8, WIPI2, DUS1L, MAD1L1, CD300LB, MRPS28, SWSAP1, PDXP, DUSP4, EEFSEC, TYW1, OGDH, UQCC3, GSTO1, LPO, RRP12, ITGA7, ABT1, CALR3, RECQL4, POR, WDR25, HEMK1, RAB20, GLUL, CCNO, HTRA2, TRMT6, TWNK, SNRNP40, RPL37A, SPOUT1, DNAJC12, PCTP, TLE6, TMEM120A, GINS2, VWA1, UQCC2, PRPF19, TRIM45, SEMA4D, EIPR1, POLR2J, GSR, NLRC3, DNAAF5, HTATIP2, HMGCS2, GRPEL1, FASTKD4, RPS19BP1, CPNE5, ABHD8, BCL2L15, MARCHF10, RPL39, SRPRB, UNG, KRT8, GLA, IL4I1, SDHAF1, NPM3, PRTG, SMDT1, H2AJ, ELOF1, AP1S1, TMED1, CTSD, RAP1GAP, MRPL22, FHDC1, RAN, SERP2, NDUFC1, TOMM40, ATAD3A, BUD23, ASIC1, TWIST2, DPCD, PSMB2, GALNT11, PADI2, CNPY2, ZMYND19, BRMS1, MED29, PARP1, CSF2RB, NUBPL, PPP1R14B, IL36G, TSR3, NOP16, FUCA2, BAX, RNASEH2C, KLHL21, BRF2, BOP1, NDUFA10, ALAD, METTL13, RPL36, CLBA1, HOMER3, GDE1, ATP6AP1, PRR13, RACK1, ADSL, FIBCD1, GIPC2, RNF157, DLK2, RFC2, MRPS12, RHEBL1, SGSM3, ORC1, LENG9, USP50, MMD, BIN1, CELA1, COMTD1, MAB21L3, UFC1, PPIE, IBA57, SLC19A1, CCNE1, ANKRD66, NADSYN1, NOP56, MRPL55, GRHL1, XDH, TMC8, PDCD11, HFE, GBA1, RNASEK, PDCD2L, FBXO2, NME6, EPB41, SLC39A11, TNNT2, USP20, BOLA1, MED27, PYCR2, CADM4, PPCS, SLC10A3, PSMC3, MYOM2, LSM1, TRIM63, ADPRH, POP5, HTRA1, CDK2AP2, RND2, MCM7, DUSP1, RCC1L, RFC5, ANKMY1, PFAS, TMEM14C, TOR1A, MRPL58, ALAS1, MRPL46, TMEM150A, FLCN, MLX, ACTL6A, SLC16A13, HYOU1, ATG9B, ZNF394, DERPC, TYRO3, RUFY4, PCOLCE2, FAM53A, TMEM203, SLC35F6, DDRGK1, PLEKHO1, DNAJC11, EIF2B4, BYSL, TBCC, HSPE1, PET100, RFC3, ADI1, PROCR, CNKSR1, ALG3, NAPA, UBTD1, SLC11A1, VSIR, TMEM132A, CMSS1, SQOR, RRAD, TPGS1, HINT1, MCM10, MED8, CIAO3, BPIFC, DEPDC7, NEURL2, FDX2, MRPL45, SEMA7A, EEIG1, TSPAN18, KLF5, ACOT13, NOL10, THAP4, PRKRIP1, NQO1, POLD1, PSMD9, GOT2, VPS51, NR2C2AP, TRMT2A, DYRK3, SAP30L, PTGS1, RBM38, CHTF18, HAUS4, ALG1, SPG7, DAGLB, RAB31, AEN, LIG1, PSMC1, SMAD7, PSMA2, ITGB1BP1, TIMM8B, TSFM, GEMIN5, MAPKAPK2, NFKBIB, CHCHD6, TMEM171, HAUS8, B3GNT3, OTUD3, PSMD2, PPA1, CCL8, MAP2K2, BPGM, CLNS1A, MARK1, NAV2, HOOK2, SMIM12, NAT9, AATF, PDF, OGG1, BDKRB2, SNTA1, NELFCD, MRPS21, MTLN, ERCC1, COG8, FEM1A, TMEM160, POLA2, AVIL, TIMM10, KLHDC4, SAYSD1, ANGPTL6, AARS2, WTIP, UAP1L1, INSYN1, ERCC8, BCAR3, KRT5, INTS1, ELAC2, ID1, LETM1, MRPL28, OLFM1, NYX, POLR2C, SLC16A10, RAB43, GABARAPL1, GAREM2, ATF6B, GGA2, ALPL, POLR3E, PSMB7, STUB1, MRPS16, NOMO1, ATP8A2, SLC4A8, CDC6, MCRIP2, XYLB, MCAT, CYP2U1, ALS2CL, AQP5, CD151, UROD, HKDC1, NUP62, TXNRD1, TRAPPC9, TMEM141, TARBP2, TRUB2, PDLIM1, PSMD8, PLAUR, FARS2, TRMT61B, LAYN, MCM2, THG1L, CFAP74, EIF3D, LIMK1, PRR7, NIT2, GLMP, NUP85, DTNBP1, RNASEH2A, SLC1A2, AMFR, PGD, ITGB2, TALDO1, ABCC3, RAB5IF, SF3B5, SPC24, TOR2A, ATP5MC3, AMIGO1, AQP3, AP2S1, GET4, MYO7B, EIF6, FBXO6, EXOC3L4, CHPF, CITED1, RPS16, CDCP1, PRMT1, ARFGAP2, AFP, GSTA1, PLET1, MRPL10, SELP, CBR3, IGFBP4, COA3, EMILIN2, RPP21, MCM6, IL1A, FNDC4, FAM174C, GTF3A, DHX32, ACYP2, AARS1, PTRH1, ASTN2, SPSB3, GBE1, GFI1B, BAG2, AVPI1, SRSF9, GADD45GIP1, MMP3, LMNB2, RDM1, POLDIP2, SIN3B, PSMB4, VGF, OTUB1, TMEM101, ABHD4, ABHD1, FBL, ATP6V0E2, EIF2B5, PSMB6, WFDC3, NIP7, PDE2A, NUDT8, VPS8, NUDT9, ENDOG, MON1A, USP5, RPLP0, NEDD8, ATP13A4, MRPL43, ID2, GPATCH3, TRMO, MPG, UPP1, CCDC86, SPI1, TOM1, PSMB3, AAR2, SLC35H1, HGSNAT, GPX4, U2AF1, QTRT1, GTF2H4, GRHL2, CIB1, ACADVL, PDE1B, MRPL51, NDUFA9, FDXR, MRPL3, NDUFAB1, CFAP77, APRT, SNRPA1, MCM5, DDX28, ACSBG1, MFSD12, PSMA7, SLC11A2, GSTM1, GFUS, IMP3, MAP3K9, RPS19, MLKL, PCNA, NAGPA, TIGIT, CRY1, RNH1, SYNGR1, CHD1L, TIMP4, NPHS1, MRPL44, PTPN5, AAAS, CBR1, PTPRN, NELFE, SDHB, ZXDA, NOA1, POLR1D, NPLOC4, JRK, SLC61A1, TNFRSF21, AMDHD2, BPNT1, BOK, DHODH, HDHD3, UQCRC1, CCDC22, GLRX5, PRKAR1B, PKN3, CTDP1, EFTUD2, VAT1, PLK3, CIMAP1C, RBBP4, POLR2A, B3GALT6, UBE2T, SLC52A2, RPLP1, MRTO4, DGAT2, ATIC, CSTB, WFIKKN2, PSMB5, NDUFAF8, PKP3, SF3B4, GML, MOCS3, RANGAP1, BLOC1S4, DPH1, ABHD3, ITGB7, ATP1A3, MYL6B, UFSP1, ABCC1, MRPS24, CTSZ, PPM1G, TUBA4A, RPS27L, TREM2, YKT6, MORN1, SLC35E4, LAP3, ZNRD2, PTGES2, TPST2, RAD51, GTF2F2, MRPS26, PARS2, MAP2K3, CYP26B1, ARHGEF4, PRPSAP1, CYTH4, HDAC6, MAFF, AOC1, WDR5, ANKRD33B, HSD17B8, QDPR, VCP, WARS1, CCT2, EEF1AKMT4, HEATR1, CCDC85B, ZNHIT3, EPPK1, SUMO3, PIN1, PHGDH, ARV1, PSPH, TP53, COMMD2, MOCOS, BBLN, PWP2, AUNIP, ALDH3A1, PTPN22, CCDC51, NSMCE1, PITPNM2, LIF, TRADD, CPT1A, ST3GAL3, PSMD7, IMPDH2, DNPH1, GTF3C5, NKAIN1, COQ7, CYC1, GSTA2, KCTD13, SQSTM1, NTMT1, PAK1IP1, PRPF31, MRPL14, VWF, CAD, ATP5MC1, LRRC4B, CDT1, MTHFD1, ID3, PSMA5, WDR73, PDSS2, CTSK, BAMBI, MRPL11, ATP5ME, DLGAP1, MCM3, MRPL52, VPS16, SERPINE1, NME1, TMC6, GPAT3, SMCO4, ACAA2, HSPH1, MUS81, RAD54L, DHX30, CNBD2, PFN2, COX14, RTN4IP1, CFAP298, USP39, NMRAL1, BLVRB, EIF3B, PYCR3, SUDS3, CD320, DNAAF2, SEC13, MCRS1, RPA1, SLC35F1, WDR74, SLPI, DBP, HAGH, RPS14, ARL6IP4, UNC45A, GPN1, UBAP1, PRAM1, LCMT2, GABARAPL2, NDUFS3, PLIN4, AK2, RRP9, MFSD1, VAC14, SNRNP25, TRAF1, NOL6, GCLC, TAMM41, CMC2, GSTO2, PDCD2, PLB1, SACK1H, LSMEM1, CAPG, PSCA, SAMM50, OSER1, NUDT1, ZFPM1, COMMD5, FKBP4, ATP23, ATP6V1H, CHPF2, NDUFB1, RPN1, CLN8, AIG1, PLIN2, TSKU, DNMT1, WDR55, CRYAB, HYAL2, ENKD1, NDUFS7, SLC25A39, CDCA5, CDH24, SMIM26, TMEM238, RHOBTB2, BLOC1S2, PTH1R, TXN2, EXOSC7, MYBBP1A, GALK2, DDX41, EPN3, EXOSC2, ADCK1, NME2, CYP1A1, BDKRB1, SLC27A1, DNMT3L, GNB1L, TUBG1, MRPS14, NPC1, RIPK3, POMP, UBE2O, ZPR1, SOCS1, GDNF, GDPD1, LAMTOR4, DPP7, KRT6A, ALDH9A1, TLCD2, COQ5, ABCF2, CDC34, TAFA5, GREB1, PHLDA1, RENBP, RAB37, PGP, HGH1, ALKBH7, UNC45B, GART, MEP1A, B4GALNT3, RPUSD3, TOMM40L, FAM50A, COPRS, LPIN3, B4GALT7, RBKS, CNDP2, MRPL27, ZC3HC1, ETV5, PVR, ELFN1, TMEM256, IL12RB1, CNGA3, MCTS2, ATP5F1E, MGAT4B, KCTD19, NR1I3, FER1L6, MDH2, GCH1, MAMDC2, PNKP, SSTR5, PSMD14, TMEM185B, SLC39A4, LTA, ODC1, ABHD11, CD93, NDUFA8, SRM, BRME1, PDHX, LRRC14, INTS5, WFS1, SNRPB, ENTPD5, MRPL20, MRPS11, COQ6, LRRC59, MREG, GPC1, MARS1, SDCBP2, CEBPB, GPR19, TMEM192, RRM2, RPA2, KATNB1, ALOXE3, LGR6, POLE4, BOLA2, SEPHS2, AGRP, GNS, NBL1, CHCHD1, PEBP1, MRPS34, ADORA2B, RMI2, PHF5A, ICA1, B9D1, SMOX, CDPF1, F8A1, SLC20A1, SLC25A5, M1AP, SORD, NEU1, TRMT61A, DDX27, EEF1A2, TCOF1, SPAG4, NDUFA2, EFCAB6, ITPRIPL2, ALKBH2, RNF43, AIF1L, PLA2G12A, SLC40A1, PSMC5, ARHGAP22, DOLK, TBC1D2, GCLM, SHMT1, COX7A2L, RELT, PSMD3, MSTO1, RETREG2, ADSS1, TRIM29, NPHP4, FOSL1, PHOSPHO1, AHSA1, PRPF4, NHP2, CREG1, CDK5, SLCO2A1, NFATC2IP, WRAP73, NLE1, MAD2L2, RPL35A, RPP14, ABCD4, OPTN, SPR, DHX34, UHRF1, MYBL2, DDX39A, POLR2H, PTP4A3, TRIM27, ALYREF, TBCB, CNPY3, ATP6V1F, ANGPTL4, PSMB1, MED24, RAE1, RAB42, POLR2E, VPS11, KCNH2, DOK7, SPG21, BOD1, PES1, MRPL16, PHB1, SPNS1, KRT16, UPK3BL1, CDC45, EIF3G, UQCR10, MRPS30, ORAI1, NUP93, THEM6, H4C8, ISCU, FSD1, TECTA, NFKBIL1, TRNP1, TMEM86A, SBK1, ATP6V1B2, EIF1AD, GUSB, GMPR, INTS11, MOCS1, POLR2G, UMPS, PPAN, SLC25A33, MROH1, TIMM13, L3MBTL2, FOXRED1, IFITM10, DDX54, ADRM1, CCT7, FOXN1, ATP5MG, CASTOR1, THOP1, MVB12A, DCTPP1, SETD6, DDT, MRPL34, SART3, ZMYND10, MTG1, CD300A, ASF1B, ASGR1, NOLC1, MED18, FBXL15, HPDL, EMC6, AARSD1, PLPP2, SLC22A23, TENT5C, DNASE2, EXOSC5, ELP5, GFER, CGREF1, IER3, GEMIN4, MRM2, TNS4, SLC5A6, TUFM, ABCB6, IL33R, CTSA, MRPS7, CCDC107, E2F1, CFAP410, MRPS18A, FAIM2, PIM1, LTBP1, EEF1B2, OXLD1, RND1, CTSL, HVCN1, KCNAB2, PUS1, RPS6KA4, COPS9, TIGAR, TINAGL1, TEDC2, ISYNA1, DUSP9, METTL22, LEMD2, REX1BD, AHCY, DET1, ABI3, NEIL1, RFC4, PCDHA9, CLPTM1, FOXL1, SPTBN4, ANGEL1, MMP10, LAMP1, ZSWIM7, INSL6, DDX56, HSPA14, CSF1R, OBSCN, MUL1, SLC6A19, GPANK1, PRDX6, MRPL36, MSMP, EVA1C, WDR89, MTFP1, ESD, NEURL3, PGAM5, RUVBL1, COA7, BATF3, COX5A, CYSTM1, WDR46, LRRC14B, ABR, SLC37A2, ITPA, KLK9, KTI12, TMEM179, ACADL, TYMP, HSCB, RUVBL2, MMP24, ZFAND2A, TONSL, SBSN, DUT, MFSD6, PIR, YRDC, TOMM20, APEX1, ACSF3, ASPSCR1, JAGN1, GPR137B, SLC66A1, TREML4, SHQ1, VPS18, GTPBP3, PEX16, CARD14, GRN, CCDC124, TIMM23, SERPINA9, PSMD11, PARVB, KRT14, IFI30, LRRC8D, IFRD2, MFSD11, PEX11A, PSMC4, NOC2L, FARSA, TAF6L, H2AZ1, SIL1, PSMD5, SSNA1, MRPS18B, GCSH, VMA12, IRS2, KCNAB3, NAGLU, PANX1, JOSD2, REEP6, RDH13, FPGS, DPH3, PSMD4, SLC33A2, ECSIT, PLCB2, PNPO, RPS3, PSMD13, RBM19, CD68, EFNA1, DPH2, SLC25A26, SELENOH, THOC5, RPL9, SCO2, NDUFV1, SLC35B1, DHX37, GDAP1L1, PTPRE, TSSC4, DGKZ, SUMF1, SGPL1, FEN1, SYN2, EIF4A3, PEPD, NRXN2, CCT3, ADPRS, ANGPT2, FRAT2, POLR2I, SLCO4A1, HSD3B7, GJB4, LRRC24, TIMM22, ATP8B3, RPL8, TWF2, ZNHIT2, MIEN1, RNF183, SLC22A4, SEC61B, HSPB8, HMBS, SMU1, CAMP, DUSP3, GRK6, CISD3, TIMM50, TNFRSF12A, DUS2, DTYMK, HMOX1, SOD2, TNFRSF9, RANGRF, SYN1, DIPK1B, GSTP1, ACKR2, MRPL2, TOMM5, ABHD12, ORAI2, ETHE1, TMEM208, NCBP1, FGFBP1, COA8, ACYP1, MRPL12, SOD1, CHCHD4, TM4SF1, ERH, LONP1, NUDT22, NXT1, UCK1, KRT76, CAMK2A, HEBP1, ZBTB17, SRP14, POP7, BRI3, ADGRF5, CLPP, MOAP1, HSPBP1, COMMD4, DHRS13, ALDH3B1, FTL, TMEM143, CHCHD2, HMGA1, ZBTB3, KLK6, GNPDA1, EIF1, RPS6KA2, FITM2, RCC1, LCP2, GPS1, GUK1, SLC46A1, DUSP2, SAA1, SAE1, NECTIN1, ALS2, TBCD, PRDX1, SNF8, RAB24, TCF19, DOHH, BOLA3, NUDC, SPSB2, PPP1R11, DUSP28, NOP9, HEXA, DNAJA3, PRMT7, SLC15A4, NOL9, DRC9, ARL4C, DGCR6, ARMC6, METRN, GSTA4, AMPD3, MRI1, COL7A1, XPNPEP1, ATF3, WDR93, SRXN1, FAM221B, MYDGF, LIPT2, DCTD, UQCRQ, ME1, ARHGEF10L, MRPS23, PSMG3, TSPAN5, KANSL2, UQCRFS1
